Paper: PMC10918771
Source: Rummagene, which extracts columns of genes from supplementary tables. Genes are given as human symbols even where the study used another organism, and not in the table's order.

Column: NIHMS1967870-supplement-Supplemental_Material.docx-0-Antigen
Genes (8): CD4, IL17A, IL4, CD27, CD38, B3GAT1, CD28, CD19
